Paper: PMC4171104
Source: Rummagene, which extracts columns of genes from supplementary tables. Genes are given as human symbols even where the study used another organism, and not in the table's order.

Column: pone.0107193.s003.csv--Unnamed_0
Caption: are reproduced in our validation set with significant correlation and concordant direction of effect (**Table S3**)  Ligand-receptor correlation in TCGA and validation studies. (CSV)  Click here for additional data file
Genes (55): BMP7, CCL11, CCL13, CCL17, CCL19, CCL2, CCL21, CCL22, CCL23, CCL4, CCL5, CCL7, CCL8, CD58, CD86, COL1A1, COMP, CSF1, CXCL10, CXCL11, CXCL12, CXCL9, EFNA2, EFNB1, EFNB2, FGF17, FGF18, FGF9, FN1, HLA-A, IL10, IL15, IL16, IL17A, IL7, INHBA, INHBB, JAG1, JAG2, JAM2, LIF, NECTIN2, PDGFA, PDGFB, PDGFC, PLEKHO2, PPBP, SELPLG, TGFA, TGFB1, TGFB3, TNC, TNFSF14, VEGFA, VEGFC

Column: pone.0107193.s003.csv--Unnamed_1
Genes (45): ACKR1, ACKR3, ACVR1, ACVR1B, ACVR2B, BMPR1A, CCR1, CCR2, CCR4, CCR5, CCR7, CD2, CD36, CD4, CD44, CD8A, CSF1R, CTLA4, CXCR3, EGFR, EPHA4, EPHA5, EPHB3, F11R, FGFR1, FGFR3, FLT1, IL10RA, IL15RA, IL17RC, IL2RB, IL2RG, IL6ST, IL7R, JAM3, KDR, NECTIN3, NOTCH1, NOTCH3, PDGFRA, PDGFRB, SDC1, SELP, TGFBR2, TNFRSF14

Column: pone.0107193.s006.csv--Ligand
Caption: ephrin family and one is FGF1-FGFR2. If we consider scaled and centered expression data (**Table S6**)  Regression model selection using scaled and centered data. (CSV)  Click here for additional data file
Genes (19): CCL4, COL1A1, EFNA3, EFNA5, EFNB3, EREG, FGF1, FGF9, HBEGF, IFNA14, IFNA17, IFNG, IGF1, IL7, INHBA, JAG2, PDGFA, PDGFC, VEGFA

Column: pone.0107193.s006.csv--Receptor
Genes (16): ACVR1B, CCR8, CD44, EPHA1, EPHA4, EPHA5, ERBB4, FGFR2, FGFR3, IFNAR2, IFNGR1, IGF1R, IL7R, NOTCH2, NRP1, PDGFRA

Column: pone.0107193.s005.csv--Ligand
Caption: Regressing on the quantiles of expression, 29 pairs have selected interaction models (**Table S5**)  Regression model selection using quantile scaled data. (CSV)  Click here for additional data file
Genes (16): BDNF, COL1A1, CXCL6, EFNA2, EFNA3, EFNB2, EFNB3, EREG, FASLG, FGF1, FGF4, GH2, IFNA14, JAG2, PDGFA, VEGFA

Column: pone.0107193.s005.csv--Receptor
Caption: Regressing on the quantiles of expression, 29 pairs have selected interaction models (**Table S5**)  Regression model selection using quantile scaled data. (CSV)  Click here for additional data file
Genes (15): CD44, CXCR2, EPHA1, EPHA3, EPHA4, EPHB6, ERBB4, FAS, FGFR2, GHR, IFNAR2, NOTCH2, NRP1, NTRK2, PDGFRA

Column: pone.0107193.s001.csv--Ligand
Caption: are 475 pairs (200 ligands, 166 receptors) for consideration after verifying the ligand/receptor functions (**Table S1**)  List of ligand-receptor pairs. (CSV)  Click here for additional data file
Genes (199): ALCAM, AMH, ANGPT1, ANGPT2, AREG, BDNF, BMP10, BMP15, BMP2, BMP3, BMP4, BMP5, BMP6, BMP7, BMP8B, BTC, CCL1, CCL11, CCL13, CCL16, CCL17, CCL19, CCL2, CCL20, CCL21, CCL22, CCL23, CCL24, CCL25, CCL27, CCL4, CCL5, CCL7, CCL8, CD34, CD40LG, CD58, CD70, CD86, CLEC11A, CNTF, CNTN1, CNTN2, COL1A1, COMP, CSF1, CSF2, CSF3, CTF1, CX3CL1, CXCL1, CXCL10, CXCL11, CXCL12, CXCL13, CXCL2, CXCL3, CXCL5, CXCL6, CXCL8, CXCL9, DLK1, DLL3, DTL, EDA, EFNA1, EFNA2, EFNA3, EFNA4, EFNA5, EFNB1, EFNB2, EFNB3, EGF, EPO, EREG, FASLG, FGF1, FGF12, FGF13, FGF14, FGF16, FGF17, FGF18, FGF2, FGF3, FGF4, FGF5, FGF6, FGF7, FGF8, FGF9, FLT3LG, FN1, GH1, GH2, GLG1, HBEGF, HGF, HLA-A, ICOSLG, IFNA1, IFNA10, IFNA14, IFNA16, IFNA17, IFNA2, IFNA21, IFNA4, IFNA5, IFNA6, IFNA7, IFNA8, IFNB1, IFNG, IFNW1, IGF1, IL10, IL11, IL12A, IL12B, IL13, IL15, IL16, IL17A, IL17B, IL18, IL19, IL1A, IL1B, IL2, IL24, IL25, IL3, IL4, IL5, IL6, IL7, IL9, INHA, INHBA, INHBB, INHBC, INS, JAG1, JAG2, JAM2, KITLG, L1CAM, LAMC3, LEP, LIF, LTA, LTB, MADCAM1, MDK, MST1, NECTIN2, NECTIN3, NGF, NRG1, NRXN3, NTF3, OSM, PDCD1LG2, PDGFA, PDGFB, PDGFC, PGF, PLEKHO2, PPBP, PRL, PTN, PTPRC, PVR, SCYL2, SCYL3, SELPLG, TGFA, TGFB1, TGFB2, TGFB3, THPO, TNC, TNF, TNFSF10, TNFSF11, TNFSF12, TNFSF13, TNFSF14, TNFSF4, TNFSF8, TNFSF9, TPO, VEGFA, VEGFB, VEGFC, VEGFD, XCL1

Column: pone.0107193.s001.csv--Receptor
Caption: are 475 pairs (200 ligands, 166 receptors) for consideration after verifying the ligand/receptor functions (**Table S1**)  List of ligand-receptor pairs. (CSV)  Click here for additional data file
Genes (164): ACKR1, ACKR3, ACVR1, ACVR1B, ACVR2A, ACVR2B, AMHR2, BMPR1A, BMPR1B, BMPR2, CCR1, CCR10, CCR2, CCR3, CCR4, CCR5, CCR6, CCR7, CCR8, CCR9, CD2, CD22, CD226, CD27, CD28, CD36, CD4, CD40, CD44, CD47, CD6, CD8A, CNTFR, CSF1R, CSF2RA, CSF2RB, CSF3R, CTLA4, CX3CR1, CXCR2, CXCR3, CXCR4, CXCR5, EDA2R, EDAR, EGFR, EPHA1, EPHA2, EPHA3, EPHA4, EPHA5, EPHA7, EPHB1, EPHB2, EPHB3, EPHB4, EPHB6, EPOR, ERBB2, ERBB3, ERBB4, F11R, FAS, FGFR1, FGFR2, FGFR3, FGFR4, FLT1, FLT3, FLT4, GHR, GP6, ICOS, IFNAR1, IFNAR2, IFNGR1, IFNGR2, IGF1R, IGF2R, IL10RA, IL10RB, IL11RA, IL12RB1, IL12RB2, IL13RA1, IL13RA2, IL15RA, IL17RA, IL17RB, IL17RC, IL18R1, IL18RAP, IL1R1, IL1R2, IL20RA, IL22RA1, IL2RA, IL2RB, IL2RG, IL3RA, IL4R, IL5RA, IL6R, IL6ST, IL7R, IL9R, INSR, JAM3, KDR, KIT, L1CAM, LEPR, LIFR, LTBR, MET, MPL, MST1R, NCAM1, NECTIN1, NECTIN3, NGFR, NLGN1, NOTCH1, NOTCH2, NOTCH3, NOTCH4, NRCAM, NRP1, NRP2, NTRK1, NTRK2, NTRK3, OSMR, PDCD1, PDGFRA, PDGFRB, PRLR, PTPRB, PTPRZ1, SDC1, SDC3, SELE, SELL, SELP, TEK, TGFBR1, TGFBR2, TGFBR3, TNFRSF10B, TNFRSF10C, TNFRSF10D, TNFRSF11A, TNFRSF11B, TNFRSF12A, TNFRSF13B, TNFRSF14, TNFRSF17, TNFRSF1A, TNFRSF1B, TNFRSF25, TNFRSF4, TNFRSF8, TNFRSF9, XCR1

Column: pone.0107193.s004.csv--Unnamed_0
Caption: the discovery cohort, the selected set of pairs comprises 39 receptors and 56 ligands (**Table S4**)  Stratified correlation in TCGA and validation studies. (CSV)  Click here for additional data file
Genes (46): BMP7, CCL13, CCL19, CCL2, CCL21, CCL4, CCL5, CCL7, CCL8, CD86, COL1A1, COMP, CSF1, CXCL10, CXCL11, CXCL12, CXCL9, EFNA2, EFNB2, FGF17, FGF18, FGF9, FN1, HLA-A, IL10, IL15, IL16, IL7, INHBA, INHBC, JAG1, JAG2, JAM2, LIF, NECTIN2, NGF, PDGFA, PDGFB, PDGFC, PGF, PPBP, SELPLG, TGFB1, TGFB3, VEGFA, VEGFC

Column: pone.0107193.s004.csv--Unnamed_1
Caption: the discovery cohort, the selected set of pairs comprises 39 receptors and 56 ligands (**Table S4**)  Stratified correlation in TCGA and validation studies. (CSV)  Click here for additional data file
Genes (39): ACKR1, ACKR3, ACVR1, ACVR2B, BMPR1A, CCR1, CCR2, CCR5, CCR7, CD36, CD4, CD44, CD8A, CSF1R, CTLA4, CXCR3, EPHA4, EPHA5, FGFR1, FGFR2, FGFR3, FLT1, IL10RA, IL15RA, IL2RB, IL2RG, IL6ST, IL7R, JAM3, KDR, NECTIN3, NGFR, NOTCH1, NOTCH3, PDGFRA, PDGFRB, SDC1, SELP, TGFBR2
